Paper: PMC3288822
Gene lists read by software from the paper's tables and supplementary files (Rummagene). Names were converted to human gene symbols, whatever the organism studied; row order is not kept.

Column: v1.xml-Table_4-Symbol
Genes (7): SOX9, TWIST1, CDH1, TGFB1, SNAI2, SNAI1, CD44
